Paper: PMC4568568
Source: Rummagene, which extracts columns of genes from supplementary tables. Genes are given as human symbols even where the study used another organism, and not in the table's order.

Column: v1.xml-Table_1-Individual_SRS_patients
Genes (6): ANKRD11 GRB10 MCTS2 MEST PEG10 RB1

Column: v1.xml-Table_2-Gene_Symbol
Genes (15): AMFR CARD6 CHRNG GLT8D1 GLTPD2 GPR150 GPR174 LPCAT4 MSS51 NRBP1 PABPC1L2B RPS4Y1 SCGB1D2 SRY UTY
